Gene lists read by software from the paper's tables and supplementary files (Rummagene). Names were converted to human gene symbols, whatever the organism studied; row order is not kept.

Genes (17): ACER2, BTG2, COL17A1, CROT, EDA2R, GASK1B, GDF15, GLS2, GREB1, LAMA3, MICAL2, NPY1R, SLC27A2, SPATA18, SYTL2, TNFRSF10C, TSPAN1
Column: oncotarget-08-55790.nxml--Gene
Caption: performed transcriptome analysis using non-tumorigenic breast epithelial cell lines with or without wild-type p53 (MCF**1**)  List of 17 p53 target gene candidates from the screen (Figure 1A)FCaACER2*BTG2*COL17A1CROTEDA2R*FAM198BGDF15*GLS2*GREB1LAMA3MICALCLNPY1RSLC27A2SPATA18*SYTL2TNFRSF10C*TSPAN1

Paper: PMC5593524
